Gene lists read by software from the paper's tables and supplementary files (Rummagene). Names were converted to human gene symbols, whatever the organism studied; row order is not kept.

Genes (10): ARHGEF12, BCL2L1, C3, CAV1, E2F1, EPHB2, HSP90B1, ITGA2B, PRKAR2B, TUBB1
Column: main.nxml--Gene_symbol
Caption: of these hub genes. The functional associations of these hub genes were summarized in **Table 2**  Overview of the hub genes obtained from PPI networkE2F1CAV1HSP90B1BCL2L1ARHGEF12EPHB2PRKAR2BTUBB1ITGA2BC3

Genes (46): ALOX12, ARHGEF12, ASGR2, BCL2L1, C3, CALD1, CAV1, CDC42BPA, CLU, CREM, DHCR24, E2F1, EHD3, EPHB2, FAXDC2, FBXO5, FECH, GINS2, GP1BA, HSP90B1, ID1, ITGA2B, ITGA7, ITGB3, KIF4A, LAPTM4B, MFAP3L, MMD, MYLK, OLFM1, PARPBP, PF4, PGRMC1, PLK2, PRKAR2B, PTGDR2, RORC, S100A12, SELP, SPARC, TNFAIP6, TRPC1, TUBB1, USP18, VIL1, YOD1
Column: mmc1.docx-0-Gene_symbol
Caption: Supplementary data 1

Paper: PMC8190333
